Source: Rummagene, which extracts columns of genes from supplementary tables. Genes are given as human symbols even where the study used another organism, and not in the table's order.

Genes (49): ALDH18A1 ARG2 CAT CREBBP DARS1 DLD DNAJA1 DNAJB1 EPRS1 F13A1 F2 FMO3 GLUD2 GPT2 GRIN2B HSPB1 IGF1 IMPDH2 LDHA LDHB LDHC MDH2 MSN MSRA MTOR MTRR NCOA3 NME6 NMNAT1 PABPN1 PFAS PKLR PML PPP2R2B RARS1 RBM17 SLC16A10 SLC38A1 SLC38A2 SMUG1 SOD1 STUB1 SUMO1 TGM1 TGM2 TGM3 TGM4 TGM7 TH
Column: DataSheet2.PDF-0-FOXP2
Caption: Click here for additional data file

Genes (48): AIMP1 AIMP2 ASRGL1 ATXN2 BAIAP2 BDNF CAD CASP3 COMT CREB1 DNAJB6 EEF1E1 GAD1 GAPDH GART GLUL HAP1 HBB HDAC6 HIP1 HSPA1A HSPA4 HTT IARS1 JUN KARS1 KCNN3 LARS1 MAP3K14 MAPK8 MAPT MAT2A MTR MYH9 OAT PFKM SERPINC1 SPTBN2 TAF4 TARDBP TGM5 TGM6 TMEM37 UBA52 UBQLN2 UFD1 VCP VEGFA
Column: DataSheet2.PDF-1-PSMD2
Caption: Click here for additional data file

Genes (19): ALB ARG2 BGLAP CASP3 CAT COMT DLD F2 F3 FOS GLUD2 GPT2 GYPA IARS1 MAP3K14 MARS1 MDH2 SLC16A10 TH
Column: fmolb-10-1204273.pdf-5-Gene

Genes (32): ACHE ACP3 ACTN4 ADCY2 ADCY8 ADORA2A AGT AKT1 ALB ALPI AMD1 APP ARG2 ATP5PO ATR BAX BCL2 BCL2L1 BDNF BGLAP BIRC5 BMP2 BSG C4B CAD CALM1 CAMK2A CEACAM1 FOXL2 RHOA SERPINC1 SLC25A4
Column: DataSheet1.PDF-0-Symbol
Caption: Click here for additional data file

Genes (33): ACE CAMK2B CAMK2G CASP3 CASP9 CAT CD38 CD79A CDK5 CDKN1B CDO1 CKMT1B CLTC CNR2 COL1A2 COMT CREB1 CREBBP CRP CSF3 CST3 CSTB DARS1 DDIT3 DLD DLG4 DNMT1 DYNC1LI2 DYRK1A EDN1 EDNRB EEF1A2 EEF2
Column: DataSheet1.PDF-1-Symbol
Caption: Click here for additional data file

Genes (30): B4GALT1 EGFR EGR1 ENG ENO1 EPO EPRS1 F13A1 F2 F3 FABP1 FCN2 FGFR1 FH FMO3 FOS FPGS FTL GAA GAD1 GAPDH GART GCK GCLC GCLM GFAP GGT5 GLRB GLUD2 MTOR
Column: DataSheet1.PDF-2-Symbol
Caption: Click here for additional data file

Genes (28): CFH GLUL GRIA1 GRIA2 GRIA3 GRIN1 GRIN2A GRIN2B GRIN2C GRIN2D GRINA GRM3 GRM4 GRM5 GRM7 GSR GSS GSTM1 GSTP1 GSTT1 GSTZ1 GYPA HBA1 HBB HIP1 HK2 HTT NR3C1
Column: DataSheet1.PDF-3-Symbol
Caption: Click here for additional data file

Genes (29): DNAJA1 DNAJB1 HMOX1 HMOX2 HOXA13 HRAS HSPA1A HSPA4 HSPB1 IARS1 IDH2 IFNB1 IGF1 IL6 IMPDH2 JUN KARS1 KCNN3 LCN2 LDHA LDHB LDHC LEP LGALS1 LGALS3 LIF LYZ MAP2 MAPT
Column: DataSheet1.PDF-4-Symbol
Caption: Click here for additional data file

Genes (31): MARS1 MAT2A MDH2 MMP2 MPO MSN MSRA MTR MTRR MYH9 NFKB1 NGF NGFR NOS1 NOS2 NOS3 NPHS1 NPPB NT5E NTF4 OAT OGDH OXCT1 PDC PDE4A PDHA1 PDHB PENK PFAS PFKM SNU13
Column: DataSheet1.PDF-5-Symbol
Caption: Click here for additional data file

Genes (26): ABCB1 ALDH18A1 MAPK8 PIK3C2A PIN1 PKLR PKM PLA2G1B PLA2G2A PLCB2 PLCB3 PML PPARA PPBP PPIA PPP2R2B PPP3CC PRKAA2 PRKCG PRL PRODH PSMD2 PTAFR PVALB PYGL QARS1
Column: DataSheet1.PDF-6-Symbol
Caption: Click here for additional data file

Genes (33): ATXN2 CCL2 RAB3A RARS1 RASGRF1 RB1 REN RPL11 RPL37A RPL8 RPL9 RPLP0 S100B SDHB SGCB SLC1A2 SLC1A3 SLC1A7 SLC22A2 SLC2A1 SLC2A4 SLCO2A1 SMPD1 SMPD2 SNAP25 SOD1 SORT1 SPP1 SPTBN2 SRSF1 SST SYN1 SYP
Column: DataSheet1.PDF-7-Symbol
Caption: Click here for additional data file

Genes (30): AIMP2 B4GALT2 CAMK1 NCOA3 PABPN1 SLC25A12 SLC7A5 SUMO1 TAC1 TACR1 TAF4 TGFB2 TGFB3 TGM1 TGM2 TGM3 TGM4 TH THBD TKT TP53 TTR UBA52 UFD1 UROD VCP VEGFA YARS1 YWHAB YWHAZ
Column: DataSheet1.PDF-8-Symbol
Caption: Click here for additional data file

Genes (26): ACKR5 AIFM1 AIMP1 AKAP9 BAIAP2 CIT DNAJB6 EEF1E1 H6PD HAP1 HDAC4 HDAC6 KL KYNU MAP3K14 NLRP1 NME6 PCSK7 PLCH1 POSTN SIGLEC5 SIGMAR1 SLC16A6 SNRNP40 STUB1 TGM5
Column: DataSheet1.PDF-9-Symbol
Caption: Click here for additional data file

Genes (32): ADPRM ASRGL1 CD207 CRNKL1 CYCS DYNC1LI1 FOXP2 GBA2 GPT2 HAVCR1 HSD17B12 KAT8 LARS1 LRSAM1 MRS2 NKRF NMNAT1 PDXP PHGDH PLCB1 PSAT1 RBM17 REPIN1 RNF213 SIGLEC7 SLC38A1 SLC38A2 SLC7A11 SMPD3 SMUG1 TARDBP UBQLN2
Column: DataSheet1.PDF-10-Symbol
Caption: Click here for additional data file

Genes (11): CYGB GRIN3A GRIN3B GXYLT1 LDHD RBFOX3 SGMS2 SLC16A10 TGM6 TGM7 TMEM37
Column: DataSheet1.PDF-11-Symbol
Caption: Click here for additional data file

Paper: PMC10339029
